Gene lists read by software from the paper's tables and supplementary files (Rummagene). Names were converted to human gene symbols, whatever the organism studied; row order is not kept.

Genes (14): CYP4V2 DIP2C DUX4 FBH1 GATA3 IL15RA ITIH5 PFKFB3 PRIMPOL PRKCQ SORBS2 TLR3 TRDMT1 WDR37
Column: 1471-2407-13-507.nxml--Symbol
Caption: compared to empty vector. Altogether fibroblasts were more responsive for senescence than keratinocytes (Table **3**)  Summary of the investigated genes and their influence on senescence in primary fibroblasts and keratinocytes (4 independent experiments each)SORBS2-1SORBS2-2TLR3CYP4V2FBXO18IL15RAWDR37DIP2C

Genes (6): CYP4V2 DIP2C FBH1 IL15RA TLR3 WDR37
Column: 1471-2407-13-507.nxml--Gene

Paper: PMC3819711
